Source: Rummagene, which extracts columns of genes from supplementary tables. Genes are given as human symbols even where the study used another organism, and not in the table's order.

Genes (143): AARS1, ACTN3, ADAP1, ADGRA2, ADGRB1, ARNT, ASTL, BCL2L15, BGN, BIN1, C1QTNF12, C6orf136, CACNA2D4, CD80, CDKAL1, CDYL, CEP85L, CERS6, CHI3L1, CLDN3, CLEC4D, COL5A3, CSGALNACT1, CSTA, CYB5R2, CYP1A1, CYRIA, DDR1, DENND2D, DMRTB1, DPH5, EGLN1, ELOC, ESPNL, FAM120B, FBLN7, FBXO34, FCHSD2, FILIP1, FLOT1, FMN2, FMOD, FOXK1, GCSAML, GGPS1, GPC5, HAGH, HCN2, HLA-DQA1, HLA-DQB1, HLA-DRB5, HLA-E, HPS5, HS6ST3, HSBP1L1, IGSF21, INPP5A, JAZF1, KCNQ1, KIF1B, KIFC2, KRTAP4-7, LHX3, LIME1, LMTK1, LOX, MAML3, MAST1, MYOZ3, NCOR2, NEDD1, NGEF, NOC2L, NUBP1, NUDT3, OSCAR, OTUD6B, P2RX5, PCYOX1, PDZRN4, PITX1, PLN, PNKD, PSTPIP2, PTPN20, PYROXD1, RAB11B, RAB3C, RAD51B, RALGDS, RBM47, RD3, RESP18, RGS1, RNF220, RNF222, RPN1, SAMD4A, SAMD9, SCLY, SDF4, SEC24B, SERPINE2, SLC43A2, SLC6A14, SLC9A3, SMOC2, SMTNL2, SNED1, SNRPN, STK39, TAF4, TAP1, TAPT1, TCF12, TGFBR3, THADA, THSD7A, TLR8, TMOD2, TNNI3, TNNT1, TRANK1, TRIM31, TRPV1, TUBGCP6, VCX, VPS37C, VPS54, WASHC2C, WDFY1, WDR41, YBEY, ZC3H12D, ZCCHC12, ZCCHC24, ZFP36L1, ZFTRAF1, ZNF438, ZNF516, ZNF706, ZNF783, ZNF879
Column: Table_3.XLS-Differentially_methylated_genes-Gene_Symbol
Caption: (34.9%) were significantly hypermethylated, whereas 99 (65.1%) were significantly hypomethylated (Figures 3A,B, Supplemental Table **S3**)  Differentially methylated loci and genes in LA occurrence  Click here for additional data file

Genes (50): AARS1, ADGRB1, BGN, BIN1, CD80, CDKAL1, DDR1, DENND2D, FAM120B, FLOT1, FMN2, GGPS1, HLA-DQB1, HLA-DRB5, HPS5, HS6ST3, HSBP1L1, INPP5A, KIF1B, LIME1, NCOR2, PDZRN4, PITX1, PTPN20, PYROXD1, RAB3C, RALGDS, RBM47, RD3, RGS1, SAMD9, SEC24B, SLC6A14, SLC9A3, SMOC2, SMTNL2, SNED1, SNRPN, TAP1, TAPT1, TGFBR3, TNNI3, TNNT1, TRPV1, WASHC2C, ZC3H12D, ZCCHC12, ZCCHC24, ZFP36L1, ZNF783
Column: Table_3.XLS-Hypermethylated_genes-Gene_Symbol

Genes (93): ACTN3, ADAP1, ADGRA2, ARNT, ASTL, BCL2L15, C1QTNF12, C6orf136, CACNA2D4, CDYL, CEP85L, CERS6, CHI3L1, CLDN3, CLEC4D, COL5A3, CSGALNACT1, CSTA, CYB5R2, CYP1A1, CYRIA, DMRTB1, DPH5, EGLN1, ELOC, ESPNL, FBLN7, FBXO34, FCHSD2, FILIP1, FMOD, FOXK1, GCSAML, GPC5, HAGH, HCN2, HLA-DQA1, HLA-E, IGSF21, JAZF1, KCNQ1, KIFC2, KRTAP4-7, LHX3, LMTK1, LOX, MAML3, MAST1, MYOZ3, NEDD1, NGEF, NOC2L, NUBP1, NUDT3, OSCAR, OTUD6B, P2RX5, PCYOX1, PLN, PNKD, PSTPIP2, RAB11B, RAD51B, RESP18, RNF220, RNF222, RPN1, SAMD4A, SCLY, SDF4, SERPINE2, SLC43A2, STK39, TAF4, TCF12, THADA, THSD7A, TLR8, TMOD2, TRANK1, TRIM31, TUBGCP6, VCX, VPS37C, VPS54, WDFY1, WDR41, YBEY, ZFTRAF1, ZNF438, ZNF516, ZNF706, ZNF879
Column: Table_3.XLS-Hypomethylated_genes-Gene_Symbol

Genes (172): AGAP3, AGPAT4, ALPI, ANO7, ANXA11, AP2A2, ARG1, ARHGEF10, ATP11A, ATP8A2, BRDT, C3, CACNA1A, CACNA2D4, CALHM6, CARS2, CAST, CAVIN1, CCR7, CDYL, CELF4, CES1, CHLSN, CIROZ, CLDN4, CNTN4, COL4A2, COL9A2, CROCC, CSTA, CYP1A1, DAB1, DCAKD, DDR1, DHRS9, DLC1, DOT1L, EFNB3, EIF4E3, ELANE, ENDOD1, EPHA4, ERC1, FGF12, FMOD, GIPC2, GIT2, GJA3, GNA12, GPC5, GSTT1, HCN2, HECW2, HLA-DQA1, HLA-DQB1, HLA-DRB1, HLA-DRB5, HOXB5, HTRA4, IGF1R, IGLL1, IGLON5, IGSF6, IQSEC3, ITPR1, JPH3, KCNQ1, KIF26A, KIFC2, KRTCAP3, LAMTOR2, LCT, LHX3, LYNX1, LYRM1, MAD1L1, MAGI2, MBP, MCM2, MED1, METTL9, MFSD1, MGST1, MOSMO, MOV10L1, MPO, MRPL28, MTMR8, MYL9, MYO1F, MYOM2, MYOZ3, NKAIN3, NLRP3, NME6, NRBP1, NUDT1, OR5A1, OSBPL10, OSBPL5, OTUD6B, P2RX5, PACS2, PCDHB11, PCDHB16, PCDHB3, PCDHB4, PCDHB5, PCDHB7, PCDHB8, PCDHGA1, PCGF3, PDGFRB, PPARG, PPFIBP2, PRKAG2, PRKCG, PRMT2, PSTPIP2, RAB11B, RAB32, RAD51B, RALYL, RFPL2, RIPOR2, RNASE3, RNF39, RNH1, SDK2, SGO2, SH3PXD2A, SLC12A7, SLC39A4, SLITRK5, SMYD4, SPINK8, TAF4, TAGLN3, TANC1, TAPT1, TBX4, TGFB3, THADA, TMC1, TMEM156, TMEM232, TMEM240, TMEM79, TNNI3, TNNT1, TNRC6C, TNS1, TNS3, TRANK1, TSPAN9, TUBGCP6, UCKL1, VCX, WAS, WASHC5, WDR25, WDR41, WDR45B, WNK3, YWHAG, ZCCHC12, ZFTRAF1, ZNF107, ZNF234, ZNF300, ZNF862, ZNF92
Column: Table_4.XLS-Differentially_methylated_genes-Gene_Symbol
Caption: (75.8%) were significantly hypermethylated, whereas 48 (24.2%) were significantly hypomethylated (Figures 3A,B, Supplemental Table **S4**)  Differentially methylated loci and genes in LA progression  Click here for additional data file

Genes (38): ATP8A2, BRDT, CACNA1A, CALHM6, CCR7, CELF4, CIROZ, CLDN4, COL9A2, DCAKD, DLC1, EIF4E3, HLA-DQA1, HLA-DQB1, HLA-DRB1, HLA-DRB5, IGLL1, JPH3, KIF26A, LCT, MAGI2, MED1, MTMR8, MYO1F, NME6, PRKAG2, RAD51B, SDK2, SLC12A7, SPINK8, TAPT1, TGFB3, TNNI3, TNNT1, ZCCHC12, ZNF107, ZNF862, ZNF92
Column: Table_4.XLS-Hypomethylated_genes-Gene_Symbol

Genes (136): AGAP3, AGPAT4, ALPI, ANO7, ANXA11, AP2A2, ARG1, ARHGEF10, ATP11A, C3, CACNA2D4, CARS2, CAST, CAVIN1, CDYL, CES1, CHLSN, CNTN4, COL4A2, CROCC, CSTA, CYP1A1, DAB1, DDR1, DHRS9, DOT1L, EFNB3, ELANE, ENDOD1, EPHA4, ERC1, FGF12, FMOD, GIPC2, GIT2, GJA3, GNA12, GPC5, GSTT1, HCN2, HECW2, HLA-DQB1, HLA-DRB1, HOXB5, HTRA4, IGF1R, IGLON5, IGSF6, IQSEC3, ITPR1, KCNQ1, KIFC2, KRTCAP3, LAMTOR2, LHX3, LYNX1, LYRM1, MAD1L1, MBP, MCM2, METTL9, MFSD1, MGST1, MOSMO, MOV10L1, MPO, MRPL28, MYL9, MYOM2, MYOZ3, NKAIN3, NLRP3, NRBP1, NUDT1, OR5A1, OSBPL10, OSBPL5, OTUD6B, P2RX5, PACS2, PCDHB11, PCDHB16, PCDHB3, PCDHB4, PCDHB5, PCDHB7, PCDHB8, PCDHGA1, PCGF3, PDGFRB, PPARG, PPFIBP2, PRKCG, PRMT2, PSTPIP2, RAB11B, RAB32, RALYL, RFPL2, RIPOR2, RNASE3, RNF39, RNH1, SGO2, SH3PXD2A, SLC39A4, SLITRK5, SMYD4, TAF4, TAGLN3, TANC1, TBX4, THADA, TMC1, TMEM156, TMEM232, TMEM240, TMEM79, TNRC6C, TNS1, TNS3, TRANK1, TSPAN9, TUBGCP6, UCKL1, VCX, WAS, WASHC5, WDR25, WDR41, WDR45B, WNK3, YWHAG, ZFTRAF1, ZNF234, ZNF300
Column: Table_4.XLS-Hypermethylated_genes-Gene_Symbol

Genes (87): AAK1, ABO, ADGRD1, ADGRG2, AGPAT2, ASIC2, ASXL2, ATG16L2, ATP8A2, BAHCC1, BGN, CD80, CELF4, CEMIP, CES1, CFAP126, CGNL1, CIROZ, CLDN9, COL11A2, DCAF12L2, DGKQ, EMC4, ENTPD2, EPHA10, FARP1, FOXF2, FXYD2, GALNT9, GIPC2, GPR101, GRK5, GSDME, HECW2, HLA-A, HLA-DQA1, HLA-DRB1, HLA-DRB5, HSPA12B, HTATIP2, IGLON5, IGSF21, IL13RA1, IQSEC3, KIF1B, KIT, LHX3, LOX, MAD1L1, MCC, MIB2, MRI1, MUC4, NPAS3, NR5A2, OR5A1, PDE4C, PDX1, PPP2R5A, PRKG1, PRRX2, PSMD5, RALYL, RBM47, RESP18, RFPL2, RIBC2, SAMD9, SEMA5B, SETD4, SH2B2, SLC12A7, SLC15A4, SMC1B, SMTNL2, SNED1, SUCLA2, TAGLN3, TANC1, TEFM, TEX29, TGFB3, TRIM27, TTC32, ULK1, ZC3H12D, ZNF92
Column: Table_6.XLS-Differentially_methylated_genes-Gene_Symbol
Caption: underlying the complex process from normal brain imaging to white matter hyperintensities (Supplemental Table **S6**)  Differentially methylated loci and genes between subjects with type II LA and healthy controls without LA  Click here for additional data file

Genes (60): ABO, ADGRD1, ADGRG2, AGPAT2, ASIC2, ASXL2, ATG16L2, BAHCC1, BGN, CD80, CES1, CFAP126, CGNL1, CLDN9, COL11A2, DCAF12L2, EPHA10, FARP1, FOXF2, FXYD2, GALNT9, GIPC2, GPR101, GRK5, HECW2, HLA-A, HLA-DRB5, HSPA12B, IGLON5, IL13RA1, IQSEC3, KIF1B, KIT, LHX3, MAD1L1, MIB2, MUC4, NPAS3, OR5A1, PDE4C, PDX1, PRKG1, PRRX2, PSMD5, RALYL, RBM47, RIBC2, SAMD9, SH2B2, SLC15A4, SMC1B, SMTNL2, SNED1, SUCLA2, TAGLN3, TANC1, TEX29, TTC32, ULK1, ZC3H12D
Column: Table_6.XLS-Hypermethylated_genes-Gene_Symbol

Genes (28): AAK1, ATP8A2, CELF4, CEMIP, CFAP126, CIROZ, DGKQ, EMC4, ENTPD2, GSDME, HLA-DQA1, HLA-DRB1, HTATIP2, IGSF21, LOX, MCC, MRI1, NR5A2, PPP2R5A, RESP18, RFPL2, SEMA5B, SETD4, SLC12A7, TEFM, TGFB3, TRIM27, ZNF92
Column: Table_6.XLS-Hypomethylated_genes-Gene_Symbol

Genes (33): CACNA2D4, CDYL, CSTA, CYP1A1, DDR1, FMOD, GPC5, HCN2, HLA-DQA1, HLA-DQB1, HLA-DRB5, KCNQ1, KIFC2, LHX3, MYOZ3, NRBP1, NUBP1, OTUD6B, P2RX5, PSTPIP2, RAB11B, RAD51B, TAF4, TAPT1, THADA, TNNI3, TNNT1, TRANK1, TUBGCP6, VCX, WDR41, ZCCHC12, ZFTRAF1
Column: Table_5.XLS-Sheet1-Unnamed_1
Caption: representing shared genes that were differentially methylated in both occurrence and progression (Supplemental Table **S5**)  Shared genes between LA occurrence and progression  Click here for additional data file

Genes (89): ABLIM1, ACAN, ADGRB1, AHRR, APCDD1L, ASTL, ASXL2, ATG16L2, BGN, BIN1, C1QTNF12, CACNA1E, CD80, CERS3, CGNL1, COL11A2, CPLX2, CYP4V2, DCAF12L2, DOC2A, EIPR1, ELAVL1, EMC4, ERICH1, EYA4, FAM20C, GBP6, GCSAM, GNAS, GOLGA3, GPR176, GRK5, HLA-DRB1, HLA-DRB5, IGSF21, ITPA, KDM5B, KIF1B, KIFAP3, LOX, MAML2, MB21D2, MICAL2, MUC4, MYOM2, NDRG1, NLRC5, NUBP1, OSCAR, PCSK6, PDIA6, PDX1, PDZD2, PPP1R9A, PRDM15, PRKG1, PTN, PTPRK, PYROXD2, RAB3C, RBFOX3, RBM47, RD3, RESP18, RFPL2, RPTOR, SAMD9, SDF4, SERPINE2, SGSM2, SLC35E2B, SLC35F1, SLC6A14, SLIT3, SMOC2, SMTNL2, SNED1, SPNS2, SPTBN1, TANC1, TAPT1, TRIM27, TRPV1, VWDE, WASHC2C, YBEY, ZC3H12D, ZCCHC24, ZNF783
Column: Table_2.XLS-Differentially_methylated_sites-UCSC_REFGENE_NAME
Caption: 67 hypomethylated sites with significant DNA methylation variability between LA and controls (Supplemental Table **S2**)  Hyper- and hypo-methylated loci and genes in LA  Click here for additional data file

Genes (94): ABLIM1, ACAN, ADGRB1, AHRR, APCDD1L, ASTL, ASXL2, ATG16L2, BGN, BIN1, C1QTNF12, CACNA1E, CCDC122, CD80, CERS3, CGNL1, COL11A2, CPLX2, CYP4V2, DCAF12L2, DOC2A, EIPR1, ELAVL1, EMC4, ERICH1, EYA4, FAM20C, GBP6, GCSAM, GNAS, GOLGA3, GPR176, GRK5, HLA-DRB1, HLA-DRB5, IGSF21, ITPA, KDM5B, KIF1B, KIFAP3, KYAT3, LACC1, LOX, LRP1, MAML2, MB21D2, MICAL2, MUC4, MYOM2, NDRG1, NLRC5, NUBP1, OSCAR, PCSK6, PDIA6, PDX1, PDZD2, PPP1R9A, PRDM15, PRKG1, PTN, PTPRK, PYROXD2, RAB3C, RBFOX3, RBM47, RBMXL1, RD3, RESP18, RFPL2, RPTOR, SAMD9, SDF4, SERPINE2, SGSM2, SLC35E2B, SLC35F1, SLC6A14, SLIT3, SMOC2, SMTNL2, SNED1, SPNS2, SPTBN1, TANC1, TAPT1, TRIM27, TRPV1, VWDE, WASHC2C, YBEY, ZC3H12D, ZCCHC24, ZNF783
Column: Table_2.XLS-Differentially_methylated_genes-UCSC_REFGENE_NAME

Paper: PMC5974056
